Source: Rummagene, which extracts columns of genes from supplementary tables. Genes are given as human symbols even where the study used another organism, and not in the table's order.

Genes (1975): A4GALT, AACS, AADAT, ABCA3, ABCB1, ABCC5, ABCC6, ABHD10, ABHD12, ABHD16B, ABHD17A, ACADL, ACADS, ACAP2, ACCS, ACER2, ACKR4, ACOT1, ACOT2, ACOT4, ACOX3, ACP5, ACP6, ACSM1, ACTN2, ACTR8, ACVR1C, ACYP2, ADA2, ADAD2, ADAM17, ADAMTS13, ADAMTS14, ADAMTS18, ADAMTSL3, ADCYAP1, ADH5, ADHFE1, ADI1, ADPRM, ADPRS, AFG2B, AGA, AGAP4, AGAP6, AGAP9, AGK, AGMO, AGTRAP, AIFM2, AK8, AK9, AKAP11, AKAP12, AKAP3, AKIRIN2, AKR1E2, ALAD, ALDH16A1, ALDH8A1, ALG8, ALKBH1, ALLC, ALOX15, ALPK3, AMACR, AMFR, AMH, AMIGO1, AMPD3, AMT, ANAPC13, ANKIB1, ANKRD13B, ANKRD16, ANKRD18A, ANKRD18B, ANKRD30B, ANKRD36, ANKRD54, ANKRD65, ANO5, ANO7, ANXA11, ANXA3, ANXA5, AP1S1, AP2A2, AP2B1, AP5B1, APC2, APH1A, APIP, APOBEC3G, APOL1, APTX, AQP3, AQP5, ARG2, ARHGEF10, ARHGEF19, ARHGEF39, ARHGEF5, ARHGEF7, ARID1B, ARL16, ARL17A, ARL17B, ARMC1, ARPC2, ARRDC2, ARSA, ARV1, AS3MT, ASAH2, ASAH2B, ASAP3, ASB16, ASB4, ASB5, ASB6, ASB8, ASCC1, ASNS, ASNSD1, ASPG, ASPH, ASRGL1, ATAD3B, ATAD3C, ATCAY, ATF2, ATF4, ATG10, ATG14, ATIC, ATP10B, ATP23, ATP5IF1, ATP5MC2, ATP5PO, ATP6V0E2, ATP6V1C1, AUP1, B4GALNT3, B4GALNT4, B9D1, BAAT, BAG6, BAK1, BCHE, BCO2, BDH2, BEND6, BEST1, BHLHA15, BICD2, BIN3, BIRC7, BKGD, BLOC1S2, BLTP3A, BMP8A, BNIP1, BOC, BOLA2, BORCS7, BPHL, BRF2, BRME1, BRPF3, BRSK2, BTBD17, BTBD6, BTG4, BTN2A2, BTN3A2, BTNL3, C11orf86, C12orf60, C15orf40, C19orf33, C19orf44, C19orf47, C19orf53, C1GALT1, C1QTNF4, C1QTNF5, C1QTNF6, C1QTNF9, C1orf226, C1orf50, C20orf202, C20orf203, C21orf58, C21orf91, C2orf76, C4A, C4orf33, C5orf34, C5orf63, C6orf163, C6orf52, C6orf89, C8G, C8orf58, C9orf72, CA12, CABCOCO1, CADM1, CALHM4, CALHM6, CAMK2B, CAMLG, CAPG, CAPN9, CARD19, CASP5, CASP7, CAST, CATSPERT, CATSPERZ, CAV3, CBLN3, CBR1, CBX8, CC2D1B, CCDC102B, CCDC106, CCDC122, CCDC134, CCDC142, CCDC154, CCDC167, CCDC169, CCDC171, CCDC174, CCDC181, CCDC186, CCDC32, CCDC34, CCDC40, CCDC66, CCDC74B, CCDC77, CCDC82, CCDC86, CCDC90B, CCDC97, CCL17, CCL2, CCNB1IP1, CCRL2, CCS, CCT6B, CCZ1, CCZ1B, CD151, CD164L2, CD19, CD300LF, CD3D, CD46, CD6, CD72, CDC123, CDC26, CDCA3, CDH24, CDH4, CDH9, CDHR3, CDK10, CDK3, CDKN2AIP, CDON, CDRT4, CEACAM1, CEACAM19, CEACAM21, CELA2A, CELF4, CENPP, CENPQ, CENPV, CEP120, CEP128, CEP152, CEP192, CEP57, CEP70, CEP78, CEP85, CERS5, CERS6, CFAP119, CFAP276, CFAP54, CFAP65, CGGBP1, CHAF1A, CHAF1B, CHCHD6, CHD1L, CHD5, CHFR, CHGB, CHKB, CHL1, CHMP4B, CHPT1, CHRFAM7A, CHRNA5, CHRNE, CHST10, CHST13, CHST15, CHST5, CHST9, CHURC1, CIAO3, CIMAP3, CIMIP2A, CIMIP2B, CISD3, CKAP2, CKMT1A, CLBA1, CLCA4, CLCN3, CLCNKA, CLDN15, CLDN4, CLDN9, CLEC12A, CLEC18A, CLEC4M, CLEC7A, CLHC1, CLIC1, CLPX, CLUL1, CLXN, CMKLR1, CMTR2, CNDP2, CNGA1, CNKSR1, CNKSR3, CNTRL, COA6, COG6, COL16A1, COL1A2, COL28A1, COL6A3, COLEC11, COLGALT2, COMMD2, COMMD9, COMP, COPA, COPE, COPS2, COQ7, CORO2B, CORO6, CORO7, COX11, COX16, COX20, COX4I2, COX7A1, CPAP, CPNE1, CPSF1, CPT1B, CPT1C, CPTP, CRABP1, CRCP, CRIPT, CRIPTO, CRK, CRTAP, CRTC3, CRYBG3, CS, CSGALNACT1, CSGALNACT2, CSMD1, CSNK1A1, CSNK1E, CSNK2A3, CSPG5, CTNS, CTSK, CTSS, CUL7, CUZD1, CWF19L1, CYB561, CYBRD1, CYP21A2, CYP26B1, CYP26C1, CYP27B1, CYP2A7, CYP2D6, CYP4A11, CYP4F11, CYP4F3, CYP4V2, CYSTM1, D2HGDH, DAD1, DARS2, DBF4B, DBT, DCAKD, DCT, DCXR, DDAH1, DDAH2, DDB1, DDHD1, DDO, DDR1, DDT, DDX11, DDX31, DDX39B, DDX42, DDX43, DDX5, DDX51, DDX55, DDX59, DDX60, DECR2, DENND2D, DEPDC4, DFFB, DGCR2, DGCR6, DHFR, DHODH, DHRS1, DHRS11, DHRS12, DHRS7, DHX16, DHX35, DICER1, DLD, DMTN, DNA2, DNAAF5, DNAJA1, DNAJB2, DNAJC11, DNAJC15, DNAJC16, DNAJC30, DNAJC6, DNALI1, DNASE1L2, DNLZ, DNPEP, DNTTIP2, DPH3, DPY19L2, DRAM2, DRC12, DRC8, DRD4, DRG1, DRICH1, DSCC1, DTNA, DUS3L, DUSP3, DUSP7, DYNC2I1, DYRK4, DZIP1L, E2F1, EAF1, EARS2, EBAG9, EBPL, ECE2, ECHDC2, ECI2, EDRF1, EEF1AKMT2, EEF1AKMT3, EEFSEC, EFCAB11, EFCAB13, EFCAB14, EFCAB5, EFCAB7, EFCC1, EFHB, EGFR, EHD1, EHD2, EID2, EIF2A, EIF2AK1, EIF4EBP1, EIF4G1, ELAC2, ELP3, EMC1, EME2, ENPP5, EPB41L2, EPCAM, EPHB1, EPM2A, EPX, ERAP1, ERAP2, ERCC5, ERG28, ERGIC3, ERMAP, ERMP1, ERO1B, ERV3-1, ESPL1, ESPNL, ETFDH, ETV2, EXOC2, EXOC3, EXOG, EXOSC6, EXOSC8, EXTL2, EYA3, F7, FAAP20, FAAP24, FABP1, FAH, FAHD1, FAM149A, FAM153A, FAM163A, FAM20B, FAM221A, FAM227A, FAM227B, FAM228B, FAM3C, FAM47E, FAM86B2, FAM89A, FAM90A1, FANCD2, FANCF, FANCG, FARP2, FBP1, FBXL4, FBXO27, FBXO34, FBXO36, FBXW10, FBXW5, FBXW8, FCER1A, FCER1G, FCHO1, FGFBP2, FGFR4, FGGY, FHOD3, FIGN, FIGNL1, FKBP11, FLACC1, FLCN, FLG, FLT3, FLYWCH1, FMO2, FMO3, FN3KRP, FOXD4, FOXD4L1, FOXF2, FOXN2, FOXRED1, FRA10AC1, FRAT1, FREM3, FRMPD2, FSCN2, FSHB, FSTL1, FTCD, FTCDNL1, FTSJ3, FYTTD1, G3BP2, GAA, GABBR2, GABPB2, GALK1, GALK2, GALM, GALNT10, GALNT3, GALNT6, GAP43, GAPDHS, GAR1, GAREM2, GARIN1B, GARRE1, GAS2, GAS2L1, GASK1A, GATC, GBP3, GBP4, GCAT, GCDH, GCSAML, GDA, GEMIN7, GEN1, GFM2, GGACT, GGCX, GHRL, GIGYF1, GIMAP1, GIMAP4, GIMAP5, GINM1, GLIPR1L2, GLIS1, GLP2R, GLTP, GNA12, GNB3, GNB4, GNG10, GNG7, GNL3, GNLY, GNMT, GNPAT, GNPDA2, GOLGA6L4, GOLGA6L9, GOLGA8M, GOLGA8N, GORAB, GOSR1, GPATCH8, GPC1, GPCPD1, GPNMB, GPR108, GPR137C, GPR141, GPR35, GPR65, GPRIN1, GPX2, GRAMD1A, GRAP2, GREM1, GRIN3B, GRIP1, GRPEL1, GRWD1, GSAP, GSDMC, GSDME, GSTM3, GSTM4, GSTM5, GSTO2, GSTP1, GSTT1, GSTT2, GSTT2B, GSTZ1, GTF2H1, GTF2H2, GTF2H5, GTF2IRD2, GTSF1, GUCA1A, GUCA1B, GUF1, H1-2, H2AC11, H3-3A, HAAO, HADHB, HAGH, HAUS4, HBB, HBS1L, HCLS1, HDAC10, HDAC2, HDAC3, HEATR3, HEATR6, HEBP2, HELLS, HEMK1, HEMK2, HES1, HES6, HESX1, HEY1, HFE, HHATL, HHIPL2, HIBCH, HIGD1A, HIVEP2, HJURP, HK2, HLA-B, HLA-C, HLA-DOB, HLA-DQA2, HLA-DQB1, HLA-DQB2, HLA-DRB1, HLA-DRB5, HMBS, HMCN1, HMGCL, HMGCS1, HNRNPA1L2, HOOK3, HPR, HPX, HRH3, HS6ST1, HSD17B12, HSD17B13, HSF2BP, HSPB1, HSPBP1, HTATIP2, HYAL3, HYLS1, IARS1, IBTK, ICAM3, ID1, IFI27L1, IFI27L2, IFI35, IFI44L, IFIT1, IFIT2, IFT25, IFT38, IFT74, IFT80, IFT88, IGFBP1, IGFBPL1, IKBIP, IKBKE, IL10RB, IL17RA, IL18R1, IL33R, ILRUN, IMMT, IMP4, IMPDH2, INMT, INPP1, INPP5E, INSRR, INTS1, INTS11, INVS, IP6K1, IP6K2, IPO8, IQCB1, IQCJ-SCHIP1, IQCN, IQGAP1, IRAK1BP1, IRF6, ISOC2, ITGB3BP, ITGB5, ITIH4, ITPA, ITPRID1, JAKMIP3, JMJD8, JSRP1, JUP, KAT2A, KAT8, KCNK12, KCNK7, KCNMB4, KCNN4, KCTD15, KCTD21, KCTD7, KDM1B, KDM4D, KIF12, KIF18B, KIF20B, KIF2A, KIFBP, KIN, KLB, KLHDC4, KLHDC7B, KLHL14, KLHL24, KLRC1, KLRC2, KLRC3, KLRG1, KNOP1, KNSTRN, KRABD5, KRI1, KRR1, KRT77, KRT81, KRTAP5-9, KYAT3, L3HYPDH, LACC1, LACTB, LAMA1, LAMC2, LAMTOR3, LARP1B, LARS1, LARS2, LAT, LCA5L, LCLAT1, LCN12, LCNL1, LDAF1, LDAH, LDHAL6A, LDHC, LDHD, LDLRAP1, LEFTY1, LEMD2, LEPROT, LGALS2, LGALSL, LGR6, LIF, LIG3, LILRA4, LIMD1, LINGO1, LINGO3, LINGO4, LINS1, LIPT1, LITAF, LLGL1, LMAN2L, LMBR1L, LMNA, LMO4, LONP2, LPCAT2, LPIN1, LPXN, LRMDA, LRPAP1, LRPPRC, LRRC17, LRRC23, LRRC37A, LRRC37A2, LRRC46, LRRC61, LRRC8D, LRRCC1, LRRIQ3, LRRTM1, LRWD1, LSG1, LSM14B, LSMEM1, LSP1, LST1, LTB4R, LTBR, LTF, LURAP1L, LXN, LY6G5B, LY6G5C, LY75, LY86, LYLDT1, LYRM2, LYSMD4, MACROD1, MADCAM1, MAEL, MALRD1, MALT1, MAMSTR, MAN2C1, MAP1A, MAP3K11, MAP3K21, MAP3K3, MAP3K6, MAP3K7CL, MAPDA, MAPK12, MAPK13, MAPK8, MARCHF10, MARCHF2, MAST1, MBLAC1, MC1R, MCFD2, MCM6, MCM9, MCOLN2, MCUR1, MDH1B, ME1, ME2, MED20, MED25, MEFV, MEGF6, MEIOB, MEPCE, MET, METAP1, METTL18, METTL22, METTL27, METTL6, MFF, MFN2, MFSD2B, MGA, MGAM, MGARP, MGAT3, MGAT4A, MGMT, MGRN1, MICA, MLKL, MLST8, MMACHC, MNMIP1, MOCOS, MOK, MORN4, MPDU1, MPP2, MPPE1, MPZL3, MRC1, MRE11, MREG, MRI1, MRNIP, MRPL14, MRPL18, MRPL19, MRPL21, MRPL22, MRPL34, MRPL38, MRPL39, MRPL43, MRPL46, MRPL58, MRPS21, MRPS31, MRPS5, MRS2, MRTO4, MS4A14, MSANTD2, MSC, MSH3, MSL1, MST1, MSTN, MTA3, MTERF2, MTERF4, MTG1, MTHFSD, MTMR3, MTRF1L, MUC20, MUTYH, MXD3, MXRA7, MYADML2, MYH7B, MYLK2, MYMK, MYO18A, MYOM2, MYRFL, MZT2A, N4BP3, NAAA, NADK2, NADSYN1, NAIP, NAPA, NAPEPLD, NAPRT, NARS2, NAXE, NBEAL2, NBPF10, NBPF3, NCAM1, NCK1, NCKAP5, NCKIPSD, NCMAP, NDE1, NDRG3, NDUFA10, NDUFA3, NDUFA6, NDUFAF1, NDUFAF4, NDUFB3, NDUFB5, NDUFC2, NECAB2, NECAB3, NEIL2, NELFB, NELFCD, NELFE, NF2, NFATC3, NFE2L2, NFIB, NFXL1, NGDN, NICOL1, NIT2, NKAIN1, NKAIN3, NKAIN4, NKAPL, NKD2, NKTR, NLRP2, NME1, NME1-NME2, NME6, NME9, NMRK1, NMUR1, NNT, NOC3L, NOC4L, NOL6, NOM1, NOMO3, NOP16, NOS2, NOTUM, NPBWR1, NPHP3, NPIPA1, NPIPA2, NPIPA5, NPIPB7, NPRL3, NQO2, NR1D1, NR1H2, NR1H3, NRBF2, NRBP2, NRG4, NSA2, NSMCE3, NSUN2, NT5C3B, NTN5, NTPCR, NUDT13, NUDT14, NUDT18, NUDT2, NUDT22, NUDT6, NUDT9, NUP107, NUP210L, NUP42, NUP54, NUP85, NUP88, NUP93, NUPR2, NUSAP1, NUTM2A, NUTM2B, NUTM2E, NXPE3, NXPH1, NYNRIN, OAZ3, OBSL1, OCEL1, ODAD1, ODF1, OGFOD3, OGFR, OGFRL1, OLFM3, OMA1, OPN3, OPRM1, OR2L13, OR2L2, OR2L3, OR2M4, OR7D2, OR8S1, ORC4, ORMDL1, OSGEP, OSGIN2, OSR1, OSTN, OTOGL, OTUD3, OVOL2, OXER1, OXGR1, OXNAD1, OXTR, P2RX6, PAAF1, PACRG, PAH, PAK4, PANK1, PAQR6, PARD3B, PARP14, PAX8, PC, PCBP4, PCDHA10, PCDHA7, PCDHB10, PCDHB8, PCDHGA6, PCDHGB3, PCED1B, PCGF2, PCM1, PCMTD2, PCNP, PCNX1, PDCD1LG2, PDE11A, PDE1A, PDGFRB, PDHB, PDIA2, PDPR, PDXDC1, PDZD7, PDZD8, PDZD9, PEAK1, PEBP4, PEPD, PEX5, PEX6, PEX7, PGBDF, PGGHG, PGPEP1L, PHACTR4, PI15, PI4K2B, PIBF1, PICK1, PIGB, PIGC, PIGH, PIGQ, PIGX, PIGZ, PIK3CB, PILRA, PILRB, PINLYP, PIP5K1A, PIP5K1C, PITRM1, PIWIL2, PKIB, PKP1, PLA2G4C, PLA2R1, PLAC8, PLAUR, PLEC, PLPP5, PLPPR1, PLXNA2, PMS2, PNLDC1, PNPO, PNRC2, POGLUT1, POGZ, POLDIP2, POLI, POLR1B, POLR2J2, POLR3F, POLR3H, POM121C, POMT2, POMZP3, POPDC3, POU2AF1, POU3F2, POU5F1, PPA2, PPCDC, PPIE, PPIL3, PPM1M, PPP1R21, PPWD1, PRAME, PRDM15, PRDM16, PRDM2, PRDM4, PRDX5, PRH2, PRIMA1, PRIMPOL, PRKRIP1, PRMT7, PRPF4, PRPH2, PRPSAP2, PRR12, PRSS3, PRSS36, PRSS53, PRSS55, PRXL2A, PSCA, PSD4, PSKH1, PSMA6, PSMC5, PSMD13, PSMD2, PSME3, PSMF1, PSMG1, PSMG4, PSORS1C1, PSPH, PTCD2, PTGR1, PTGR2, PTPN1, PTPN13, PTPN14, PTPN20, PTPRCAP, PTPRS, PYCR1, PYROXD1, PYROXD2, PYURF, QKI, QPRT, QRSL1, QSER1, QTGAL, R3HCC1L, RAB15, RAB27A, RAB3IL1, RAB5C, RAB6C, RABGEF1, RAD51C, RAD52, RAD54B, RAD9A, RALGAPA1, RAPGEF3, RASA3, RASGEF1B, RASL12, RBAK, RBFA, RBL2, RBM11, RBM19, RBM20, RBM23, RBM38, RBM44, RBM48, RBM6, RCC1, RCC1L, RCCD1, RCN1, RCVRN, RDH5, RDM1, REG3G, RELT, RESP18, RETSAT, REV1, RFLNB, RFT1, RFX3, RGPD3, RGPD8, RGR, RGS20, RGS4, RGS6, RHBDD1, RHCE, RHD, RHEBL1, RHOBTB3, RHOU, RHPN2, RIBC2, RIMS4, RLBP1, RMDN1, RMI2, RNASEH2B, RNF123, RNF166, RNF168, RNF212, RNF213, RNF217, RNF32, RNFT1, RNLS, ROGDI, ROPN1B, ROR1, RP9, RPA1, RPA2, RPAP1, RPF2, RPH3AL, RPL10A, RPL12, RPL26, RPL28, RPL35, RPL36AL, RPL41, RPL9, RPS10, RPS20, RPS23, RPS25, RPS26, RPS27L, RPS28, RPS8, RPS9, RPUSD3, RRH, RRM1, RRN3, RRP15, RRP7A, RSL24D1, RSPH10B, RSPH3, RUFY2, RUNDC1, RUVBL2, RWDD2B, RWDD3, S100A10, S100A13, S1PR4, SAAL1, SAC3D1, SALL2, SAMD5, SAP25, SART3, SASH1, SAXO2, SCAMP5, SCD5, SCGN, SCIN, SCN11A, SCRG1, SCRN2, SCRN3, SCUBE1, SDCCAG8, SEC14L6, SEC22C, SEC23IP, SEC31B, SELENOM, SELENON, SELENOV, SEMA3C, SENP7, SEPTIN12, SERF1A, SERHL2, SERPINA1, SERPINC1, SERPINF2, SETD3, SETD4, SETD9, SFTPD, SFXN4, SGCA, SGCB, SGPP2, SH2D3C, SH2D6, SH3BP5, SHC2, SHCBP1, SHH, SHISA4, SHISAL1, SHLD2, SHPK, SIDT2, SIGIRR, SIGLEC11, SIGLEC12, SIGLEC8, SIRAL2, SIRPB1, SIRPB2, SIRT3, SKP2, SLA2, SLC15A5, SLC16A13, SLC1A7, SLC22A8, SLC25A16, SLC25A24, SLC25A26, SLC25A27, SLC25A34, SLC25A39, SLC25A51, SLC26A1, SLC26A8, SLC27A6, SLC2A11, SLC2A14, SLC2A9, SLC30A9, SLC35B4, SLC35E2B, SLC35E3, SLC35F2, SLC38A10, SLC38A12, SLC41A3, SLC44A4, SLC4A7, SLC52A2, SLC5A4, SLC5A7, SLC5A9, SLC66A1, SLC67A1, SLC68A1, SLC6A17, SLC7A9, SLC9A3, SLC9A8, SLC9C2, SLC9D1, SLFN5, SLX9, SMC2, SMDT1, SMIM19, SMIM8, SMN2, SMPD2, SMTNL1, SMYD4, SNAI2, SNAI3, SNAP29, SNF8, SNORC, SNRNP25, SNRPE, SNRPF, SNUPN, SNW1, SNX16, SNX19, SNX22, SNX24, SNX31, SNX32, SOCS2, SOHLH2, SON, SORBS3, SORCS2, SOX2, SOX6, SP4, SPACDR, SPAG4, SPAG7, SPARCL1, SPATA1, SPATA20, SPATA24, SPATA25, SPATA3, SPATA7, SPATC1L, SPG11, SPG21, SPINK9, SPIRE2, SPMAP2L, SPNS3, SPRR1B, SPRR2E, SPSB2, SPTBN1, SPTBN5, SPTLC1, SPTSSB, SRA1, SRARP, SREBF2, SRGAP2C, SRGAP3, SRP19, SRPK1, SRR, SRRM1, SRRT, SRSF7, SSU72, ST7L, ST8SIA5, STAG3, STAP2, STARD10, STIP1, STK16, STK17B, STK4, STMN4, STOM, STON1, STON1-GTF2A1L, STPG3, STRC, STX6, STYXL1, SUCO, SULT1A1, SULT1A2, SULT1C2, SUOX, SUPT3H, SURF1, SURF6, SV2B, SYCE1L, SYCE3, SYT16, TAC1, TAF1C, TAGLN3, TAMM41, TAP2, TAPBP, TAPBPL, TAS2R14, TAS2R4, TATDN2, TATDN3, TAX1BP1, TBC1D14, TBC1D2, TBC1D26, TBC1D32, TBC1D7, TBCCD1, TBCD, TBX6, TC2N, TCEA2, TCEA3, TCF19, TCFL5, TCHH, TCP1, TDRD5, TDRD6, TDRD7, TDRD9, TEKT5, TEKTIP1, TELO2, TEN1, TENT2, TENT4A, TEX2, TEX26, TEX9, TFAM, TFDP1, TFPT, THAP11, THEM4, THEM5, THNSL2, THOC3, THUMPD2, TIMM10, TIMM13, TIMM44, TIMP4, TIPIN, TIPRL, TLE4, TM2D1, TM2D3, TM6SF1, TM7SF3, TMA7, TMC2, TMC4, TMEM128, TMEM163, TMEM176A, TMEM176B, TMEM177, TMEM216, TMEM220, TMEM225B, TMEM229A, TMEM229B, TMEM232, TMEM259, TMEM42, TMEM50B, TMEM79, TMEM80, TMEM8B, TMIGD2, TMPO, TMPRSS5, TNFRSF10C, TNFRSF25, TNFSF13, TNFSF18, TNNI3K, TNPO2, TNPO3, TNRC6B, TNS2, TOGARAM2, TOP2A, TOP3A, TOP3B, TOP6BL, TOPBP1, TOR1B, TP53INP1, TPD52L2, TPH1, TPM2, TPSD1, TRA2A, TRABD, TRAF1, TRAF7, TRAP1, TRAPPC12, TRAPPC4, TREX1, TRIB3, TRIM35, TRIM4, TRIM56, TRIM63, TRIM65, TRIM66, TRIM69, TRIM73, TRIOBP, TRIP4, TRMO, TRMT10A, TRMT44, TRMT61B, TRPM1, TRPT1, TRPV2, TRPV4, TSFM, TSGA10, TSHZ3, TSLP, TSNARE1, TSPAN11, TSPAN8, TSPYL6, TSTD1, TTC1, TTC12, TTC16, TTC23, TTC23L, TTC32, TTC38, TTC4, TTI1, TTLL11, TTLL4, TTLL6, TUBAL3, TUBB6, TUBG2, TULP1, TUT4, TVP23B, TWF1, TXLNB, TXN2, TXNDC16, TXNRD2, TYW1, UBE2E1, UBE2L5, UBE2V1, UBR1, UBR5, UBXN4, UBXN6, UCHL3, UCK1, UFSP2, ULK4, UPB1, UPF1, UPK3A, UPK3B, UPK3BL1, UQCC6, UROS, USP20, USP30, USP37, USP47, UTP15, UTP18, UVSSA, VAMP5, VARS1, VARS2, VCPKMT, VILL, VMA12, VPREB3, VPS11, VPS28, VPS4A, VPS8, VPS9D1, VSTM2B, VSX1, VWA5B1, VWA5B2, VWDE, WARS2, WBP2, WDFY2, WDR11, WDR18, WDR41, WDR93, WDR97, WDSUB1, WFDC3, WFIKKN1, WFS1, WNT3, WNT5B, WWOX, XKR9, XRCC2, XRCC3, XRN2, XRRA1, XTBD1, YBEY, YDJC, YEATS4, YWHAH, ZAP70, ZBED11, ZBTB32, ZBTB4, ZCCHC9, ZCWPW1, ZDHHC16, ZDHHC18, ZDHHC24, ZDHHC6, ZFAND2A, ZFAND4, ZFAND6, ZFP1, ZFP2, ZFP69, ZGRF1, ZMYND10, ZMYND12, ZNF100, ZNF107, ZNF114, ZNF117, ZNF124, ZNF138, ZNF155, ZNF17, ZNF175, ZNF177, ZNF180, ZNF181, ZNF184, ZNF195, ZNF221, ZNF224, ZNF232, ZNF25, ZNF251, ZNF254, ZNF257, ZNF266, ZNF273, ZNF277, ZNF304, ZNF316, ZNF32, ZNF320, ZNF34, ZNF391, ZNF404, ZNF410, ZNF419, ZNF425, ZNF426, ZNF438, ZNF443, ZNF454, ZNF467, ZNF469, ZNF493, ZNF496, ZNF502, ZNF514, ZNF517, ZNF519, ZNF528, ZNF529, ZNF534, ZNF544, ZNF546, ZNF549, ZNF551, ZNF559, ZNF561, ZNF568, ZNF577, ZNF589, ZNF593, ZNF623, ZNF66, ZNF660, ZNF669, ZNF670, ZNF680, ZNF696, ZNF709, ZNF714, ZNF717, ZNF718, ZNF730, ZNF738, ZNF749, ZNF786, ZNF83, ZNF837, ZNF85, ZNF880, ZNF883, ZNG1A, ZNRF2, ZP3, ZPLD1, ZSCAN23, ZSCAN29, ZSCAN31, ZSWIM7, ZWILCH, ZXDC
Column: 41386_2021_1023_MOESM7_ESM.xlsx-Table_S7i-Table_S7i_S-PrediXcan_results_Hypothalamus
Caption: found that 194 genes were significant in one or more brain tissue annotations (Table **S7a**)  STable7

Paper: PMC8357785 (part 5 of 7)
